Paper: PMC8329295
Gene lists read by software from the paper's tables and supplementary files (Rummagene). Names were converted to human gene symbols, whatever the organism studied; row order is not kept.

Column: 41398_2021_Article_1536.nxml--Ensembl_gene_ID
Caption: Among the 19 DMRs identified (Fig. 2 and Table **4**)  The results of annotation to significant differentially methylated regions (DMRs) (slk corrected P-value < 0.05)CAGE1TPTEPTPRN2MMP17WDR55DGKAFCGBPKLHDC7BPRDM7NIPA2PROB1TNFRSF14-AS1TEKT4PAX5SLC7A5GRIK2BMP4PAX3SAMD11
Genes (30): ADAMTS15, ANKLE2, BMP4, CENPP, CETP, DACT1, FCGBP, GATA2, GRIN3B, HELZ2, HES5, HPF1, IPPK, KAZALD1, KCNIP1, KLHDC7B, LAMA5, NXPE4, PLEKHH3, PPARGC1A, PRDM7, PTPRN2, RIOK1, TRIM67, TRIM68, TRIM69, WDR55, WWP2, ZFR2, ZNF624

Column: 41398_2021_Article_1536.nxml--HGNC_symbol
Genes (31): ADAMTS15, ANKLE2, BMP4, CENPP, CETP, DACT1, FCGBP, GATA2, GRIN3B, HELZ2, HES5, HPF1, IPPK, KAZALD1, KCNIP1, KLHDC7B, LAMA5, NXPE4, PLEKHH3, PPARGC1A, PRDM7, PTPRN2, RIOK1, ROCK1, TRIM67, TRIM68, TRIM69, WDR55, WWP2, ZFR2, ZNF624

Column: 41398_2021_Article_1536.nxml--Gene_symbol
Genes (18): BMP4, CAGE1, DGKA, FCGBP, GRIK2, KLHDC7B, MMP17, NIPA2, PAX3, PAX5, PRDM7, PROB1, PTPRN2, SAMD11, SLC7A5, TEKT4, TPTE, WDR55

Column: 41398_2021_1536_MOESM2_ESM.docx-0-Gene_ID; 41398_2021_1536_MOESM2_ESM.docx-0-Gene_symbol
Caption: exhibited a very significant positive correlation in pink module (r = 0.67, P < 0.00**1**)  Supplementary table 1
Genes (27): ADGRD2, BMP2, CHST4, COL25A1, DENND5B, EMCN, GABRR1, HDGFL1, IGFBP1, KBTBD13, KRTAP13-1, MS4A4E, NKX6-3, OR11H4, OR14A2, OR14J1, OR6C2, SIGLECL1, SLC17A8, SP5, SPDYE4, TCEAL5, TENM3, TMEM233, TRIM36, TTLL2, UBE2U

Column: 41398_2021_1536_MOESM3_ESM.docx-0-Ensembl_gene_ID
Caption: The CpG sites (P < 0.05) were annotated to **2**  Supplementary table 2
Genes (395): AADAT, ABLIM3, ABTB3, ACSF2, ACTL7B, ACTL9, ADAMTS5, ADAMTS7, ADAMTS8, ADCY2, ADCY8, ADCYAP1R1, AIRE, ALDH1B1, ALKAL1, ALOXE3, ALPK2, ALX1, ANKRD33B, APCDD1, AQP4, ARHGAP22, ARHGAP39, ARHGEF26, ASPG, ASS1, ATP8B1, B3GNT7, BAIAP2L1, BDH1, BDNF, BMP1, BMP2, BNIP5, BRSK2, C2CD4D, C2orf72, C4orf36, C8orf34, CA12, CA5A, CACNA1B, CADPS, CASR, CAV2, CBARP, CBLN1, CCDC144A, CCDC183, CCER1, CCM2L, CD164L2, CDC42BPG, CDC50B, CDH15, CDH5, CDK5R1, CDX2, CELA2A, CELF5, CENPT, CEP72, CFAP299, CFAP77, CFAP90, CHD3, CHRM2, CIT, CLDN1, CLDN15, CLIC6, CNTNAP5, COL17A1, COX6A2, CPLX1, CPLX3, CRYBA2, CTNNA3, CTNS, CTTNBP2, CXCL12, CYP11B1, DBX1, DENND5B, DKKL1, DLEU7, DLGAP1, DLGAP2, DLL1, DLX5, DNAH10, DPP10, DPP6, DPYS, DPYSL3, DRC2, DRC9, DRD5, DSCAML1, DUOX1, DUOX2, DYNC2H1, EBF3, EDARADD, EFCAB6, EFCC1, EFNA2, EMX2, ENPP7, EPB41L4B, EPCAM, EPS8L1, ESR2, ESYT3, FAM217A, FAM50B, FAT3, FBLN5, FFAR4, FGFR3, FLT4, FNDC11, FOXA1, FOXA2, FOXD3, FOXE1, FOXE3, FOXG1, FOXQ1, FRMD1, FZD5, GABRB1, GABRB3, GAS1, GATA4, GATA6, GBX2, GJB6, GLI2, GML, GNAS, GPC1, GPR32, GREB1, GRID1, GRIK2, GRIN2C, GRM1, GRM7, GRM8, GSX1, HCN2, HOXA11, HOXA3, HOXB3, HOXC11, HOXC5, HOXD3, IHO1, IL17RC, IMP4, INSM2, IP6K3, IRS1, IRX1, ITGAE, JPH1, JPH3, JSRP1, KBTBD13, KCNA4, KCND3, KCNG2, KCNG3, KCNH6, KCNIP1, KCNJ11, KCNN2, KCNQ5, KCNT1, KHDRBS2, KIAA1549, KIF15, KIF25, KLHL29, KRI1, LBX2, LEFTY2, LHCGR, LHFPL7, LHPP, LHX2, LIMS2, LINGO1, LRIT1, LRRC51, LRRN1, LVRN, LY6K, LYPD1, MALL, MAP3K10, MAPK8IP1, MAPK8IP2, MARCHF10, MARCHF11, MATN1, MATN4, MCF2L, MDGA2, MED22, MIPOL1, MKX, MLNR, MLXIPL, MMP21, MN1, MNX1, MORN1, MPL, MPPED2, MST1, MTNR1B, MYF6, MYT1, NEURL1B, NEUROG2, NFKBIB, NGB, NKAIN4, NKD2, NKX1-1, NKX2-5, NMNAT1, NNAT, NOB1, NOL4, NOVA2, NPAP1, NR2F2, NR5A2, NRP2, NRXN1, NXPH4, ODF2L, P2RX2, PARVB, PAX3, PAX6, PCDH17, PCDH7, PCDH8, PCDHA1, PCDHA10, PCDHA12, PCDHA2, PCDHA5, PCDHA6, PCDHA7, PCDHB13, PCDHB3, PCDHB7, PCDHGA1, PCDHGA2, PCSK2, PDE10A, PDE3A, PDX1, PEG3, PHETA2, PHYHIPL, PITPNM3, PITX2, PIWIL4, PLEKHH3, PLPP7, POU3F2, POU4F3, PPM1N, PPP1R13B, PPRC1, PRDM6, PRDM7, PRELID3A, PRKACG, PRMT8, PROB1, PRR18, PRR5-ARHGAP8, PRRT4, PSD3, PTPRT, RAET1L, RASAL2, RASGEF1C, RBP4, RERG, RFTN2, RHBDL1, RIMBP2, RNF186, RNF215, RPS6KA2, RUNDC3B, SCN8A, SDK1, SEPTIN5, SERPINB5, SETD1A, SEZ6L, SGCB, SH2D3A, SH3D19, SHANK2, SHANK3, SHC2, SIK1, SIM1, SLC12A5, SLC25A2, SLC35D3, SLC38A4, SLC4A8, SLC6A2, SLC6A5, SLC8A2, SLC9A3, SLCO4A1, SLIT2, SNTG2, SOD3, SORCS1, SOX11, SOX9, SPAG16, SPATA18, SPATA22, SPIRE1, SPRED2, SYDE1, SYT1, SYT3, TAFA5, TBC1D16, TBC1D30, TBCD, TBX1, TBX5, TBXA2R, TENM3, TENM4, TET1, TEX22, TEX29, TFAP2A, THBS1, TIPE1, TMEM132C, TMEM223, TMEM37, TMEM51, TP73, TRH, TRPV4, TRRAP, TTC28, TTC34, TTPAL, TUBGCP6, TULP4, TWIST2, UCHL1, UNC5A, USP29, VSNL1, VWA1, VWC2, WDPCP, WNT10A, WT1, XKR4, YPEL1, ZFYVE9, ZIC2, ZIC4, ZNF385D, ZNF417, ZNF454, ZNF496, ZNF536, ZNF585A, ZNF785, ZNF793, ZNF843, ZPBP

Column: 41398_2021_1536_MOESM3_ESM.docx-0-HGNC_symbol
Caption: The CpG sites (P < 0.05) were annotated to **2**  Supplementary table 2
Genes (396): AADAT, ABLIM3, ABTB3, ACSF2, ACTL7B, ACTL9, ADAMTS5, ADAMTS7, ADAMTS8, ADCY2, ADCY8, ADCYAP1R1, AIRE, ALDH1B1, ALKAL1, ALOXE3, ALPK2, ALX1, ANKRD33B, APCDD1, AQP4, ARHGAP22, ARHGAP39, ARHGEF26, ASPG, ASS1, ATP8B1, B3GNT7, BAIAP2L1, BDH1, BDNF, BMP1, BMP2, BNIP5, BRSK2, C2CD4D, C2orf72, C4orf36, C8orf34, CA12, CA5A, CACNA1B, CADPS, CASR, CAV2, CBARP, CBLN1, CCDC144A, CCDC183, CCER1, CCM2L, CD164L2, CDC42BPG, CDC50B, CDH15, CDH5, CDK5R1, CDX2, CELA2A, CELF5, CENPT, CEP72, CFAP299, CFAP77, CFAP90, CHD3, CHRM2, CIT, CLDN1, CLDN15, CLIC6, CNTNAP5, COL17A1, COX6A2, CPLX1, CPLX3, CRYBA2, CTNNA3, CTNS, CTTNBP2, CXCL12, CYP11B1, DBX1, DENND5B, DKKL1, DLEU7, DLGAP1, DLGAP2, DLL1, DLX5, DNAH10, DPP10, DPP6, DPYS, DPYSL3, DRC2, DRC9, DRD5, DSCAML1, DUOX1, DUOX2, DYNC2H1, EBF3, EDARADD, EFCAB6, EFCC1, EFNA2, EMX2, ENPP7, EPB41L4B, EPCAM, EPS8L1, ESR2, ESYT3, EXOC3L2, FAM217A, FAM50B, FAT3, FBLN5, FFAR4, FGFR3, FLT4, FNDC11, FOXA1, FOXA2, FOXD3, FOXE1, FOXE3, FOXG1, FOXQ1, FRMD1, FZD5, GABRB1, GABRB3, GAS1, GATA4, GATA6, GBX2, GDF10, GJB6, GLI2, GML, GNAS, GPC1, GPR32, GREB1, GRID1, GRIK2, GRIN2C, GRM1, GRM7, GRM8, GSX1, HCN2, HOXA11, HOXA3, HOXB3, HOXC11, HOXC5, HOXD3, IHO1, IL17RC, IMP4, INSM2, IP6K3, IRS1, IRX1, ITGAE, JPH1, JPH3, JSRP1, KBTBD13, KCNA4, KCND3, KCNG2, KCNG3, KCNH6, KCNIP1, KCNJ11, KCNN2, KCNQ5, KCNT1, KHDRBS2, KIAA1549, KIF15, KIF25, KLHL29, KRI1, LBX2, LEFTY2, LHCGR, LHFPL7, LHPP, LHX2, LIMS2, LINGO1, LRIT1, LRRN1, LRTOMT, LY6K, LYPD1, MALL, MAP3K10, MAPK8IP1, MAPK8IP2, MATN1, MATN4, MCF2L, MDGA2, MED22, MIPOL1, MKX, MLNR, MLXIPL, MMP21, MN1, MNX1, MORN1, MPL, MPPED2, MST1, MTNR1B, MYF6, MYT1, NEURL1B, NEUROG2, NFKBIB, NGB, NKAIN4, NKD2, NKX1-1, NKX2-5, NMNAT1, NNAT, NOB1, NOL4, NOVA2, NPAP1, NR2F2, NR5A2, NRP2, NRXN1, NXPH4, ODF2L, P2RX2, PARVB, PAX3, PAX6, PCDH17, PCDH7, PCDH8, PCDHA1, PCDHA10, PCDHA12, PCDHA2, PCDHA5, PCDHA6, PCDHA7, PCDHB13, PCDHB3, PCDHB7, PCDHGA1, PCDHGA2, PCSK2, PDE10A, PDE3A, PDX1, PEG3, PHETA2, PHYHIPL, PITPNM3, PITX2, PIWIL4, PLEKHH3, PLPP7, POU3F2, POU4F3, PPM1N, PPP1R13B, PPRC1, PRDM6, PRDM7, PRELID3A, PRKACG, PRMT8, PROB1, PRR18, PRR5-ARHGAP8, PRRT4, PSD3, PTPRT, RAET1L, RASAL2, RASGEF1C, RBP4, RERG, RFLNA, RFTN2, RHBDL1, RIMBP2, RNF186, RNF215, RPS6KA2, RUNDC3B, SCN8A, SCRT1, SDK1, SERPINB5, SETD1A, SEZ6L, SGCB, SH2D3A, SH3D19, SHANK2, SHANK3, SHC2, SIK1, SIM1, SLC12A5, SLC25A2, SLC35D3, SLC38A4, SLC4A8, SLC6A2, SLC6A5, SLC8A2, SLC9A3, SLCO4A1, SLIT2, SNTG2, SOD3, SORCS1, SOX11, SOX9, SPAG16, SPATA18, SPATA22, SPIRE1, SPRED2, SSTR3, SYDE1, SYT1, SYT3, TAFA5, TBC1D16, TBC1D30, TBCD, TBX1, TBX5, TBXA2R, TENM3, TENM4, TET1, TEX22, TEX29, TFAP2A, THBS1, TIPE1, TMEM132C, TMEM223, TMEM37, TMEM51, TP73, TRH, TRPV4, TRRAP, TTC28, TTC34, TTPAL, TUBGCP6, TULP4, TWIST2, UCHL1, UNC5A, USP29, VSNL1, VWA1, VWC2, WDPCP, WNT10A, WT1, XKR4, YPEL1, ZFYVE9, ZIC2, ZIC4, ZNF385D, ZNF417, ZNF454, ZNF496, ZNF536, ZNF585A, ZNF785, ZNF793, ZNF843, ZPBP
